Source: Rummagene, which extracts columns of genes from supplementary tables. Genes are given as human symbols even where the study used another organism, and not in the table's order.

Genes (39): ALDH3A2, PHGDH, PIGN, PNPT1, POLR1E, PAPSS1, SMC1A, GPX1, ACP3, GCLC, EIF4G3, POLR1B, GYS1, ADH1C, PIGM, ACSL4, IMPDH2, NDUFS7, BCL7B, GLUL, DHODH, APIP, PFKP, ACSL1, ARG2, COX6B1, HSD17B12, FASN, GPD2, FAR1, ACSL3, RDH11, GCDH, NDUFB7, NDUFA10, GCNT1, HMGCS1, ACAA2, GRB10
Column: v1.xml-TABLE_1-Unnamed_0; v2.xml-TABLE_1-Unnamed_0

Genes (1116): POLG, PSMA4, COX7A2, AGK, MECR, TXNRD1, ETNK1, PRUNE1, SBF2, PDHB, SGMS1, MDN1, PRDX6, GBGT1, SMC5, PIK3C3, AK7, POLA2, IDH3G, GPD2, PAICS, HADHB, POLR3H, GALNT17, CYP2E1, ATIC, CCDC182, HMOX1, QDPR, QARS1, GALNT6, INPP1, GALNT18, NME3, IDS, DGKB, ACP1, PFKFB4, CYP11A1, NOS2, GABRA1, COX10, NDUFB5, TPO, COX4I2, BCL7B, SBF1, SETD1A, ALDH7A1, GLS2, PMM1, SETD2, SUCLA2, SETDB1, HADH, ACSL6, KL, TRAK2, AGPAT2, SYNJ1, LYN, NSDHL, GNPDA2, HEXA, CDO1, POLR1C, CYCS, RPGRIP1L, GALNT13, ANK2, GANAB, PLA2G15, GALNT3, STT3A, POLD1, MET, ATP6V1E1, ACOT7, BUD13, DHRS4, GNS, HSPA2, DGKI, LCLAT1, RPIA, GTF2H4, HAL, RDH10, UROD, AKR1D1, G6PD, ADSL, CCDC22, PMPCB, PAH, GCH1, NT5C, ADPGK, HSD17B12, GABRA5, MIF, TRIT1, UCK2, SRR, ARG2, GPAA1, NME1, CDS1, MBOAT1, ITPKC, ITPA, PDE6B, DHRS9, SUCLG2, COQ3, MAN1B1, GLCE, MTHFD2L, NFS1, PIK3C2B, HDAC1, AMPD3, CPEB2, IDH1, AGPAT4, LPCAT1, NPL, RAPH1, POLE2, CYP2J2, COX7A2L, CCDC138, GALNT1, BCL2L1, GPT2, GPD1, ALAS2, CSGALNACT2, DGKZ, LTN1, ADSS1, GALNT9, PLOD1, ALDH1A2, B3GAT3, B4GALT1, SLC33A1, BCO1, PLA2G1B, ALOX12B, ETNK2, B3GNT6, PDE6C, PANK1, INPP5A, MYBL1, PFKP, RAD54L2, PLOD2, CYP46A1, DTYMK, NDUFV2, GLO1, POLR3A, CDIPT, GPD1L, GLB1, ATP6V1C2, IMPDH1, CABIN1, KYAT1, PDE7A, COASY, HSD17B1, NNT, PDE7B, MTHFD2, ENTPD6, LTA4H, FOCAD, CDCA5, ATP5F1C, GPX5, PLCG1, MST1R, GCK, ALDOC, ATP6AP1, MAT1A, ATP6V1F, B4GALT5, NSD1, UAP1, CPEB3, ENO3, TECR, POLR1B, POLD2, EPRS1, AGMAT, CTH, PLA2G7, ACACB, PNPT1, PYGB, ASS1, UGCG, DCT, ACADS, CYC1, CYP19A1, CBR1, NDUFB4, PIK3CA, ALDH1L1, AGPAT3, LPGAT1, DGAT2, NDUFA6, PLCB1, PDSS1, PIK3R1, PTGES3, PLCE1, TGDS, B4GALT6, PIGQ, HSPA5, LIAS, ECI2, SOX8, HK1, ST6GALNAC3, L2HGDH, ACSM3, PLS1, SPTBN1, HAO1, ITPKA, MGAT4B, GMPR, STRIP2, MDH2, DDC, ACAT1, ATP6V0E2, GALNT16, GUCY1B1, DOT1L, MTM1, CADPS, POLR3D, ATP6V0D2, DNMT1, ALAD, PGM1, SDHB, SDR9C7, ALDH3A2, CPT2, PCK1, CPOX, SGPP2, NDUFB7, NAPRT, GALE, ST6GALNAC6, ATP6V1D, RDH11, CHSY1, AK2, ARSI, AZIN1, AOC3, BDH2, QRSL1, AUH, GPAT4, ST3GAL5, EHMT1, DENND1B, GGH, AGL, PI4KA, PGK1, AOC1, GCLM, DPM1, DLD, MGAT1, GFUS, C1GALT1C1, GBA1, COMT, PCYT2, DNMT3B, GLUL, B4GALNT1, HIBCH, PDE6A, GDA, SOX10, FAM216A, IPPK, CYP1B1, B4GALT4, ACACA, COBLL1, NDST2, LTC4S, SEZ6L2, ENOPH1, FLAD1, NUDT9, NOS1, B3GNT4, B4GALT3, HSPA1L, POLR2B, DHDH, COX5A, CHKB, XYLB, PLCZ1, HSD17B4, CRYL1, ENPP4, MTHFR, AHCY, DCXR, PGS1, ENPP2, PYCR2, DLAT, GFPT1, FMO4, NDUFA8, LPIN1, SYMPK, GATB, GALNTL6, SCP2, MVD, B3GNT2, PIGT, CSAD, KMT5B, AADAT, HSD11B1, HMGCR, NDUFV1, SEPHS2, PDE4C, NT5C3A, CSNK2A2, ADCY3, CPT1C, PDE9A, ACSM1, CYP51A1, PDE10A, RDH5, MTMR7, TKFC, SETMAR, OXSM, FBP1, SNTB1, SMARCC1, MGAT4A, ACLY, PNLIPRP1, ACSBG1, ENO2, SPTLC2, FLII, NAGS, CBS, PLD4, BPNT2, UGP2, ADCY6, SCD, B4GALT7, NDUFS8, PIK3CD, MTCL2, GPAT2, AK5, SETD1B, CHST11, APIP, DHFR, LPIN3, LYPLA1, B3GAT1, ATP6V1C1, CEP78, GAL3ST1, PLAAT3, SGMS2, GCAT, NUDT5, MTAP, ACP2, PIK3CB, CYP27A1, GAMT, B4GAT1, ATP6V1B1, PNP, PIP4K2C, ATP1A4, NT5E, OXR1, HCK, PDE4D, LGR6, CMPK2, ECHS1, FASN, BCKDHA, ELOVL6, CYP1A1, ITGA4, ST8SIA1, HECTD1, LARS2, WARS1, ACOT12, NPR1, DHCR7, MOCS1, GBA2, HMGCLL1, UACA, POLR3F, GBE1, HMGCS2, ANKRD12, PIGM, SRM, AGPS, GUSB, PLPP3, HNMT, PIP4K2B, MTMR2, MCCC1, FPGT, PLA2G4A, CS, KYAT3, COXFA4, ME1, FAM151A, SNTA1, OSBPL8, ATP6V1H, NMNAT2, KRT75, PRIM2, GALM, HPSE2, DERA, GGT5, MAN1A1, PGLS, SDS, DIS3L2, ALPI, HSD11B2, PFKFB2, GPX7, PCK2, SEPHS1, CNDP2, FAF2, ASNS, HIBADH, NADK, PYGL, NOP53, SPTLC3, ALG5, PIGA, OCRL, FUCA2, MAN2A2, NDUFAB1, HMOX2, FTH1, ZC3H6, PNMT, GMDS, ATP6V1A, GLRA2, COLGALT2, AMPD2, LDHC, IVD, GAPDHS, SRC, PFKM, PCCB, PPOX, PRIM1, DGKA, LIPA, NOL6, BCAT2, NT5C2, PDE8A, ACMSD, FUT6, TK2, PAFAH2, PDSS2, MDH1, GGT6, PDE1B, NDUFS3, PDE8B, HMGCL, IMPDH2, NME7, PMVK, GALNT7, ADO, UROS, RENBP, NPR2, PCYT1A, HDC, NDUFA9, GOT1, PHPT1, ISYNA1, PIGL, PAFAH1B1, ATP5F1B, MINPP1, GLUD1, RPN2, TST, UGT2A1, NDUFB10, CARD9, KRT13, POLR2G, TFR2, ACOX2, DHRS3, TPH2, ST6GALNAC4, PYGM, PTGS2, ACSM5, UQCRFS1, HPD, PANK2, HMGCS1, GAD2, GPI, NME6, TANC1, PDE4A, OGDH, UAP1L1, GALNT5, ALDH3A1, ANPEP, MPI, PAPSS1, GFPT2, PTDSS1, GREB1L, ENTPD3, CYP26C1, DSE, ARAP3, LPCAT2, PROSER1, TNPO2, PDCD5, TNPO1, IDH3B, ACSL4, HEPH, G6PC1, HCCS, IGSF9, TTN, BSN, ITPK1, CSGALNACT1, SUV39H1, ATP4A, IDH2, NANP, ALDH5A1, GAD1, NSD3, BBOX1, CMAS, POLR1A, EXTL3, DGKG, LPCAT3, PPCS, SUOX, CXXC1, ALOX15B, SART3, EHHADH, EHMT2, MIOX, ATP6V0A2, ENO1, LSS, GOT2, GRB10, PIP5K1A, HSD17B8, CYP27B1, TRIM14, SHMT1, UCK1, TKT, MGLL, RRM2B, PHYKPL, PIGN, HPSE, PLCD4, MTR, CHST12, MTMR1, CSNK2A1, POLR2C, UPRT, ALDH4A1, GPX1, NDST1, GCLC, MAOB, PIP5K1C, CKM, ACADVL, PPCDC, GALC, CHDH, RBBP6, IMPA2, XYLT2, AASDHPPT, MTMR6, PRPS1, ACO2, GNPDA1, PFKFB1, AKR1B1, PAFAH1B3, ATP6V0E1, DBR1, INPP4A, COL1A1, SKP1, MAT2B, MAN2A1, HSD17B3, ABAT, MYO15A, HK3, SAT1, OGT, NAGK, AMPD1, UROC1, CAD, CHPF, FDPS, MPST, ADCY4, CHSY3, NSD2, SYNJ2, EXT1, TRIM11, CNDP1, KRT7, CYP26B1, ADCY5, UXS1, ALPL, HOGA1, CA3, EXT2, PI4K2A, GLS, ALAS1, BZW1, PDE1C, RRM2, CCDC170, GALK1, PON3, ATP1A1, GNE, CPEB4, PIP5K1B, PTPN9, SMC1A, ALDH9A1, ATP5MG, POLR1E, CMPK1, FYN, PDHX, PMM2, ACOX3, PIGK, TENT5B, LYPLA2, PAFAH1B2, PRPS2, B3GALNT1, CYP4F12, HK2, CH25H, UMPS, GMPR2, EPHX2, LCMT2, GANC, POLE, LCMT1, POLR2H, TREH, MYH3, SLC4A3, ACADL, NEU4, PKM, CRLS1, CA8, SQLE, ATP5PF, ALDOA, AHCYL2, PLCG2, MRI1, SORD, DCK, UQCRC1, GALNT15, SMPD2, MTHFD1L, ASL, AK1, KRT5, ZNF106, AP2A1, HEXB, COX15, TAT, PIP4K2A, MAN1A2, PCNX2, TK1, SAT2, NOC4L, PCYT1B, CEPT1, AMDHD2, GADL1, STT3B, IARS2, ACSL3, POLE4, KCNJ3, OTC, BCL7C, PLOD3, TALDO1, NDUFA12, ADI1, LARS1, NMNAT3, ATP5PD, KRT76, ADCY2, IPMK, DUT, PHGDH, NDUFS2, SUV39H2, GCNT1, POLR2E, CERS6, CPT1A, UQCR10, ACP3, PDE2A, CPT1B, DENND1C, DAD1, NDUFA2, PLCB2, NDUFB1, CYP26A1, AK3, CERS1, ATP6V0D1, PPAT, SGPL1, UNC13D, TAFAZZIN, IARS1, ZCCHC10, ACSL1, MLYCD, OGDHL, FHIT, NUDT2, SIX5, ALDH6A1, FAR1, FUT9, ACAD8, SNTB2, B3GALT2, ST3GAL4, NOS3, ACAA2, PAPSS2, DGKH, GALNT2, ME2, MAT2A, CTPS2, PLCD1, TCIRG1, ACYP1, PIGS, OSBPL7, FUT7, PGAP1, NDUFA3, AGPAT1, TEKT1, PLD2, ST8SIA5, COX7C, INPP5B, PANK4, LPL, PPA1, PSD4, SMPD4, NEU1, FCSK, ALDH3B1, MBOAT7, YES1, ACO1, MOCS2, GMPPA, GPT, PTPMT1, CPSF1, BZW2, POLR1D, NDUFA10, BTD, CYB5R3, NTPCR, FAHD1, NDST4, TRAK1, HKDC1, PI4K2B, DDOST, TCHP, ATP5F1E, GSS, CPS1, KRT8, SHMT2, B4GALT2, EARS2, ACP5, SRMS, TMLHE, CKB, ALDOB, POLR2F, ADH7, HAGH, PLCB3, ALDH1B1, PLD1, ATP1A2, ACAT2, CYP2U1, ACADSB, ST6GAL2, ST3GAL2, AHCYL1, ATP6V1G1, CBR3, PDHA1, LAP3, HSD17B7, DAO, PGM2, DPYD, GCNT3, DMGDH, PGD, POLD3, FH, FAH, BLVRA, ECI1, BLVRB, MX1, CANT1, ATP6V0A1, NGLY1, APPL2, ATP6V0A4, DBT, HSPA8, HADHA, TXNRD2, PTGS1, UQCRC2, GMPPB, LCK, ODC1, EIF4G3, ENPP6, MTHFD1, LDHA, TYMS, TPI1, GUCY1A1, CCP110, B3GAT2, NDST3, KHK, PA2G4, AACS, ALDH2, ALG8, BCAT1, FDFT1, UGDH, VARS2, ATP6V1B2, CAT, ASAH1, GPAT3, OXCT1, ATP5F1A, GALNT12, CARD11, AP2A2, CHPF2, IMPA1, ATP5MC2, GK, PFKL, PSAT1, AKR1C4, IDH3A, POLR3GL, HPRT1, HYI, NDUFS7, ATP5ME, QPRT, MMAB, NAMPT, HSD17B10, COX4I1, PC, ADH5, DCTD, ACP6, ACADM, ADH1C, ATP1A3, AK4, GLRB, POLR2L, CFAP58, FECH, MAD1L1, NDUFS6, VARS1, RPN1, BPNT1, KMT5A, A4GALT, SDHA, PYCR1, GCDH, ENPP7, PIGU, GPAM, NADSYN1, SMS, RDH12, RRM1, SOAT1, UQCRB, HYAL2, HMBS, NIT2, FRK, ALG13, POLE3, DHCR24, PLCD3, ALG9, DPYS, METTL6, NDUFS1, H6PD, RETSAT, ACAA1, HAO2, WARS2, BLTP2, POLR2A, COX6B1, PSPH, COLGALT1, PCCA, ZNF287, ACSBG2, PIKFYVE, RIPK4, PDHA2, ALDH1A1, ST6GALNAC1, LDHB, CTPS1, PFKFB3, SUCLG1, ARSB, DHODH, MGAT4C, PGM3, GUK1, PTGES, PCDH8, GRHPR, ADCY7, NUDT12, GGT7, DGKE, ADSS2, PNPLA2, CMBL, NANS, TRMT11, NMNAT1, INPP5J, MGAT3, NDUFA5, ALDH1L2, SARDH, ACSS1, OAT, ALDH1A3, ACSS3, MMUT, POLR3C, PYCR3, PIP5KL1, PTDSS2, ALDH18A1, COQ6, PANK3, DLST, DGKD, GALNT14, GYS1, PDE4B, PIK3CG, PGM2L1, SOX9, UQCRQ, COQ5, GAPDH, PPA2, UCKL1, MX2, ATP5F1D, GGPS1, GALK2, GALNT10, MAOA, CALCOCO2, PKLR, ATP5PO, CA2, ME3, ACSS2, PDE1A, COQ7, MYO3B, PTEN
Column: CAS-9999-0-s007.xlsx-Result-Unnamed_2; CAS-117-3086-s002.xlsx-Result-Unnamed_2

Genes (44): ADD2, CCR1, AKT3, AP2M1, ALCAM, ACAT1, B4GALT5, DTX2, AP2S1, CUL1, AVPR1A, ADD3, FES, CNTFR, ALDOC, ALDOB, CASP8, ACTN3, BMPR2, APBB1, BASP1, AMBN, ACOX2, ABCD2, ALDH3A2, AK3, ABCA8, ALS2, FOXA2, HSPB1, DUSP2, AK1, C1QBP, ACADVL, ADGRL4, APOA4, BANK1, AKAP12, AURKB, NOX1, APOC1, AKR1A1, FGFR1, ACTN2
Column: CAS-9999-0-s005.pdf-0-ACLY; CAS-117-3086-s004.pdf-0-ACLY

Genes (46): ADIPOR1, AMACR, BATF2, ACTN3, ARF1, ALDH3B1, B2M, FSTL1, ANLN, AFF1, ACAT2, APOM, HSF1, ANTXR2, CD14, ARHGDIG, ALDH7A1, ALDOC, FTL, ADAM12, ABCA9, AKAP12, CAD, DTX4, ABCD3, ACOX3, APOC2, BDNF, AKT1, CYBB, ALOX15B, CCRL2, BCL2A1, EXOSC5, BAX, CDH1, B4GALT1, CRMP1, FOXO1, ADIPOR2, AP3B1, BARD1, ACO2, AMPH, ALYREF, DKK1
Column: CAS-9999-0-s005.pdf-0-ACO2; CAS-117-3086-s004.pdf-0-ACO2

Genes (49): ARPP21, BRCA1, AHR, ACP1, FBXW11, BCL3, CANX, APOC3, GCLC, APRT, ANKRA2, AKT2, BCAT1, AMFR, G6PD, AQP3, BANF1, AFG3L2, BCAP31, ANXA13, ACO2, ALDH9A1, G6PC2, ADCY9, CD47, AKAP4, ITGAV, BPGM, ABCD1, NOX3, CD36, ANXA4, ALDH1A3, AK4, DPYSL2, CDK9, BGN, AKAP1, ACAA1, AGPAT4, BIRC5, ARHGDIA, APC, ACTN4, AMPD3, ANXA2, DKK4, FARSA, AP3S1
Column: CAS-9999-0-s005.pdf-0-ACOX1; CAS-117-3086-s004.pdf-0-ACOX1

Genes (47): AIFM1, ANXA4, ALOX15, ANXA9, GCG, GNL3, ALDOA, CALR, ARCN1, JAG1, BRCA1, NOX4, ARF4, APLNR, CD160, ARPC3, ARL6IP1, APAF1, BST2, CD38, ARAP3, ACOT2, CD74, ACP2, BMP1, ASB7, GCLC, FZD1, AEBP1, ADAM15, BIRC5, NFE2L2, ALDH1A2, ACOT8, CDKN1C, ANKH, ARRB2, ANXA5, BCL6, ALDH3B1, CBX3, AHSP, BCL10, APLP1, ABCD2, DLL1, ETS2
Column: CAS-9999-0-s005.pdf-0-ADCY6; CAS-117-3086-s004.pdf-0-ADCY6

Genes (48): ARF1, GLI1, ATP4A, GCK, ALAD, GRWD1, BTG1, ABCD3, ARPC5L, AGL, BRCA2, NOX5, SQSTM1, APBB2, BMP1, DVL2, CCNA2, ATF3, AREG, ACOT8, BCL3, ACOX1, ALDOB, JAG2, ARL4A, ALAS1, CTNNB1, BCL2L1, CCL2, AQP9, ARF6, CMPK2, APP, CROCC, CD44, ATOX1, BHLHE40, FZD5, GCLM, ATF1, AMFR, APPBP2, ADAM23, BCAM, CADM1, ACSM1, ASNS, ALDH1A3
Column: CAS-9999-0-s005.pdf-0-ADIG; CAS-117-3086-s004.pdf-0-ADIG

Genes (45): DHX58, ALDH1A1, NKX6-1, CDC45, CSF2RB, CACNA1F, ATP5F1E, C3, AMH, ATXN1, BCL2, BIRC3, HMOX2, CD44, BST2, GAS1, CETN2, SLC40A1, CCND1, CDK4, ARG1, CNOT6, ALAS1, MAP3K6, CCL19, CCL2, FLT3, ADH1C, HDAC5, CLU, BMP2, BMPR2, CDC20, MAML2, APP, MAFB, CCNB2, BHLHE40, OLR1, AURKA, B4GALT1, C8B, CASP8, BTG1, ID1
Column: CAS-9999-0-s005.pdf-1-ALDOA; CAS-117-3086-s004.pdf-1-ALDOA

Genes (45): BLVRB, CDK2, ASNS, CCNF, ALDH2, CCT6B, CACNG1, GATA3, IPCEF1, CDC25A, CCL20, ALDH8A1, CXXC1, AMIGO1, CSF3R, HEY1, C8G, CDKN1A, BMF, CCL2, PDGFA, ID2, EIF2AK2, ATP2A1, BCKDHB, NRCAM, CA2, ADH7, ATP7A, NOTCH1, CD59, CCND3, BCL10, MCM4, C4BPB, BAG1, CISD1, BTG2, BGN, B3GALT6, BSG, CLP1, CPEB2, SCP2, ATG10
Column: CAS-9999-0-s005.pdf-1-ANGPT1; CAS-117-3086-s004.pdf-1-ANGPT1

Genes (47): BTG1, BTG2, AQP9, CASP9, CCND1, CD38, PLG, CSNK2B, CALM3, ARHGEF3, PRG2, CD63, BLVRB, DHCR7, KLF10, ATP5MF, CCL7, BHLHE40, ALDH1A1, COPS5, DAD1, CAPN9, BCAM, KAT2A, ATF4, BPGM, CHFR, GBP4, CDK7, ATP1A3, CXCL13, B4GALT1, CCL17, DBI, IL2RB, CCNG1, C4BPB, CANX, NRAS, MBP, CDK1, DDIT4, COL11A1, CCND2, PAK3, CDC25B, PRKCA
Column: CAS-9999-0-s005.pdf-1-ARAF; CAS-117-3086-s004.pdf-1-ARAF

Genes (47): CLCN3, CD9, CCDC106, CHRM4, CA2, CASP1, ATP5MG, IL2RG, KRAS, CCND3, CCND2, COX5A, PAX4, B4GALT1, CEL, BTBD3, BTG3, PTK2, PSEN2, EBP, BIN1, B4GALT2, CD40, LEFTY2, LEF1, CXCL3, CCNF, GMPR, CDK4, ARHGEF7, CCL2, CCNL1, CCNK, CXCR4, MGST1, COL12A1, AR, BLVRA, CDC27, PML, DDX10, DCTN4, TP53, CA12, AP4B1, ALDH3A1, DHCR24
Column: CAS-9999-0-s005.pdf-1-ARL4A; CAS-117-3086-s004.pdf-1-ARL4A

Genes (51): CD83, SEC11A, EIF1B, CDKAL1, IFI44, CBLB, EIF4E, BIN1, CIITA, ATP6V0C, OXSR1, CASP8, CEBPB, COPE, WNT2, PCSK9, GLS2, COL5A1, CD44, CCRL2, CDKN2A, CBX8, TIMP1, HMOX1, CD209, THY1, ATOH8, BTRC, CPB2, NOP56, CENPM, CDKN2C, COPS5, CTBP1, MTOR, CD36, CSNK2A2, CDK2, GNAI3, AUH, CDC20, PPP1CA, CELF2, CROT, CD247, FBXO6, NOTCH4, CASP6, DEK, EEF2, CCN5
Column: CAS-9999-0-s005.pdf-2-BCL6; CAS-117-3086-s004.pdf-2-BCL6

Genes (48): VCAN, CDO1, BCAT1, COL6A2, EIF4A1, SRP14, CDKN1A, IFNGR2, GLDC, IFIT2, CMTR1, PRDX1, CD40LG, CENPE, CCSER2, CD3E, DCC, PES1, BMPR1B, ALOX5, CIT, CEBPA, RHOA, CTSC, CRIP2, CYP46A1, DOP1A, GUCY1A1, RHCG, COL1A1, PSEN2, CD34, CA2, UNC5C, DHRS3, CELSR2, CENPA, CFD, CHST2, ERCC1, CLCF1, CD48, CDKN1B, FGF22, CCNA1, BUB1, CHPT1, EEF1B2
Column: CAS-9999-0-s005.pdf-2-CAVIN1; CAS-117-3086-s004.pdf-2-CAVIN1

Genes (47): CBR1, CDH13, PPRC1, CTCF, DIO1, EIF3D, GRK2, CDH15, SMAD1, CKS1B, CTSD, CAT, CTSK, IL17RA, SLC2A4, CDC27, HMGCR, CD47, CFHR2, CKM, TP53, EHHADH, CXCL11, DNAJB8, BAX, COMP, PTPA, DBP, CLTB, CYP26B1, CISD2, ERCC8, GBF1, DDX60, CLIC3, CD38, EIF4G1, CHST2, HOMER2, SYT13, CDKN1A, NCOA4, COCH, COL5A1, IL15, CLSTN3, DDIT3
Column: CAS-9999-0-s005.pdf-3-CD36; CAS-117-3086-s004.pdf-3-CD36

Genes (47): CDC42, CDH3, SBNO2, DPEP3, IL17RB, CD44, CHST4, CXCL2, CDK5R1, DDAH1, CD7, CP, PRMT3, CIDEA, GLA, DDIT4, CKMT2, WNT1, COPA, BCKDHA, CNP, CHST2, EIF3J, DEPTOR, DHX58, SLC34A3, ALOX12, SMAD3, IL4R, GSK3B, FEN1, CTSF, CTSO, HMGCS1, COL6A1, CTPS1, HPGD, ERN1, DIO2, COX6C, ELOVL5, CKS2, CDR2, CNTFR, CBR3, CBR1, VDR
Column: CAS-9999-0-s005.pdf-3-CDKN2C; CAS-117-3086-s004.pdf-3-CDKN2C

Genes (43): CROT, RRP12, CLDN9, DUSP14, CLU, CSF3, EXOSC10, ESR2, GTF2A2, DLC1, DDIT3, IL1R2, CXCL12, SOD2, LDLR, CUL4A, CTLA4, SMURF2, IL4, CIDEA, CPA2, DHFR, IRF7, CPOX, CDKN1A, TMEM8B, CDO1, GAPDHS, CYP26B1, ISCU, ICA1, CDK8, INSIG1, EIF4H, ALOXE3, DUSP1, DDX39A, CD86, FAS, CXCL2, COX11, COL1A1, FADS2
Column: CAS-9999-0-s005.pdf-3-CMBL; CAS-117-3086-s004.pdf-3-CMBL

Genes (42): DRAM1, DEK, COX15, CYB5B, IGF2R, COL4A2, FDXR, COL3A1, DYRK1A, DDIT4, IQGAP2, SPTBN1, ACSL3, IRF9, EPRS1, CPOX, GFI1, PHKG2, EXOSC2, CLN6, CD8A, CSF3R, FCGR1A, IL2RA, IRAK4, CUL5, DUSP6, GTF2B, DYNLT3, CES1, CXCL6, EBP, LGALS3, CTSZ, CSF2, CDSN, FABP6, RRP9, CPB1, SRXN1, CDKN1B, CYP4F11
Column: CAS-9999-0-s005.pdf-3-CMPK1; CAS-117-3086-s004.pdf-3-CMPK1

Genes (43): DCXR, ITPR2, FADS1, FGL2, DEF6, IL2RG, COL4A2, STK25, DUSP1, CXCL10, CYB5R1, GC, F10, TGFB1, CXCL8, COG2, GMCL1, LGMN, CX3CL1, DBF4, DEPDC1, ACO1, EEIG1, ISG15, DPYSL4, CFB, CSF2RA, ERH, EDEM1, ITGAV, EXOSC4, CP, CPT1A, GTF2F1, OTUB1, KIF1B, CERCAM, SLC19A1, CPEB3, EFEMP1, COX17, CFLAR, CD8B
Column: CAS-9999-0-s005.pdf-3-COL15A1; CAS-117-3086-s004.pdf-3-COL15A1

Genes (43): DGKA, CD44, FPR1, CD96, CNDP2, F11, DHCR7, COL5A1, SLC29A2, CXCL10, TXN, IL3RA, TGFBR1, DDX39A, EXOSC5, GCLM, ETF1, EGR3, CTSS, DTNA, CPT2, CPM, CLDN11, DUSP2, ERBB2, ISG20, CYFIP1, EEF1E1, GTF2H1, COX4I1, COL6A2, FDPS, CYP1A1, CLU, LCK, CTSB, DAB2, DIAPH3, CYP11B2, KLK2, LPL, ACKR5, KRT18
Column: CAS-9999-0-s005.pdf-3-COL4A1; CAS-117-3086-s004.pdf-3-COL4A1

Genes (42): COX7A1, GSTM3, MAP3K7, DCAF10, IL6ST, GSTK1, DLG4, FUS, EDN1, DR1, FHL2, EFNA1, GTF3C5, CRTAM, ATG4D, CXCL8, F2, CXCR4, COX6A1, KRT8, DONSON, DNAJC1, ELOVL5, DLK2, DCBLD2, SUPV3L1, CEP131, CR2, TJP1, PRDX6, EI24, MVD, DPYSL3, LGALS3BP, CLDN18, FBL, ELOVL2, GCH1, CTNNB1, CYP1A1, CRP, M6PR
Column: CAS-9999-0-s005.pdf-3-COQ9; CAS-117-3086-s004.pdf-3-COQ9

Genes (42): F2RL2, DSCC1, G3BP1, CSRP1, DNAJC12, HACL1, EFNA1, CXCL9, GPR18, CEP192, CLDN19, FYN, ELOVL6, CYLD, DRC1, BECN1, CRAT, CSAD, IL7, GUK1, LIFR, EFNA3, DNAJA1, COX6B1, H1-6, CSF1, DST, GEMIN4, CYP4A11, HAO2, FASTKD4, TRIM33, DTNB, CYB5A, LPAR6, ELP1, MVK, MAPK1, DTYMK, DCAF11, DNMBP, ELOVL5
Column: CAS-9999-0-s005.pdf-4-COX6A1; CAS-117-3086-s004.pdf-4-COX6A1

Genes (37): CXCL9, COX7B, EIF2S1, PCYT2, HIF1A, FBN1, EBI3, CKAP5, EFHD1, GRK5, EHD1, EFEMP2, HSD17B6, FASN, IRF9, ENG, DAPK2, CYP1A1, OCRL, UNG, DLD, ENO3, E2F4, CTSH, DDIT3, EIF5, DHCR24, HSPA2, GSPT1, EGR3, MAP7, EIF2AK1, ETF1, ERCC5, CLDN7, MX1, ITPA
Column: CAS-9999-0-s005.pdf-4-CRAT; CAS-117-3086-s004.pdf-4-CRAT

Genes (40): EGF, ERO1A, CTSL, CYP1A2, EIF1, PDK3, ENO2, UTP20, FGA, F2R, CLDN8, HSPA4L, WIPI1, HAS2, DPYSL4, FADS1, JUN, PAM, LIG1, ESPL1, MERTK, ENPP1, DLD, ITGA4, NCOA7, ELOVL5, ELL2, CLASP1, EFNA5, COX7C, ELN, FCMR, EPB41L3, CXCR3, DFFA, HSPA5, HSD3B1, H2AZ1, EDN1, HLA-A
Column: CAS-9999-0-s005.pdf-4-CS; CAS-117-3086-s004.pdf-4-CS

Genes (41): EIF2AK2, WIPI2, CA9, EGF, FDFT1, EPCAM, MYL12A, EMP2, EXOSC8, FAM162A, ETS2, HDAC2, ITGB3, EMP3, HSD3B7, DSC2, DLST, HLA-B, ENDOD1, MPC2, DIABLO, CYP26A1, EOMES, HSPA9, CLDN9, ERRFI1, COX8A, CLIP1, CTSO, FADS2, PPT1, DARS1, EPHB2, WDR43, FGG, ENTPD7, ICA1, PLAUR, NMI, MKNK2, HTR5A
Column: CAS-9999-0-s005.pdf-4-CYC1; CAS-117-3086-s004.pdf-4-CYC1

Genes (37): FGF18, IFIT1, EGFR, IGFBP5, OASL, FKBP2, ULK2, EXO1, EPOR, FARP1, CNTROB, FJX1, GINS3, ECI1, PNRC1, FAS, FYN, FKBP5, CYP2E1, ETS1, CYB5A, DTNA, IL12RB2, IDH2, LTB, FGF22, NFKBIB, F3, NGLY1, COL16A1, F2RL2, DNM1L, RAB2A, CXCL1, NCBP2, IDI1, FDXR
Column: CAS-9999-0-s005.pdf-4-DDT; CAS-117-3086-s004.pdf-4-DDT

Genes (39): NGF, EFS, IGFBP1, DPYD, FGFR3, RAB5A, PPARG, SAT1, GINS4, NKX3-1, ISOC1, FDFT1, NELFB, FGF13, ETV1, FLNB, INPP4B, OGFR, FKBP4, DGKG, EIF3A, ECI2, EGLN3, GDA, ERMAP, COL17A1, CYB5R3, IDI1, FOS, FAH, CYP2J2, FAM162A, G6PD, FBLN1, CSNK1D, FFAR2, EZH2, IL13RA2, LTBR
Column: CAS-9999-0-s005.pdf-4-DECR1; CAS-117-3086-s004.pdf-4-DECR1

Genes (40): KLF1, FOSB, EGFR, S100A11, FGL2, IMP3, DGKH, ISOC1, MAP3K8, GNB2, FBLN2, CYC1, FOS, EIF3D, FGFR3, FANCC, FGGY, EIF4A2, EZH1, ETV4, RAB9A, CYP2S1, GAPDH, EBP, NOD1, CTTN, ELF3, FBP1, PARP12, GSPT1, INSIG1, FMO1, AIFM2, IP6K1, FPR1, PA2G4, COL9A1, EHHADH, NELFCD, ICAM1
Column: CAS-9999-0-s005.pdf-4-DGAT1; CAS-117-3086-s004.pdf-4-DGAT1

Genes (40): FGF2, FN3K, GNAI3, GM2A, LSM4, GALK1, GCH1, ELF4, MVP, HPRT1, FOXC1, KIT, ERP29, PIKFYVE, HMGB2, PROCR, PIK3R5, IFI44, PMEPA1, GJA1, HMGCS2, ERBB3, DDT, FBXO4, CHMP6, NME4, DPP4, SCRN1, NEDD4, FDPS, DUSP5, GLRX, DOCK4, SREBF2, EXT2, CX3CL1, GSPT1, MAP7, DLST, GP2
Column: CAS-9999-0-s005.pdf-5-DLD; CAS-117-3086-s004.pdf-5-DLD

Genes (39): GPRC5C, HNRNPD, GALE, SIRT3, FTCD, GEM, GBE1, DMP1, H2AZ2, DHRS7, FKBP1B, SOCS1, NT5C3A, GLIPR2, FKBP4, F2, ECI1, IFIT1, PTPN1, PABPC1, HES1, RAB4A, HRG, NR1H4, MLF1, TM7SF2, SEC31A, PSMB9, FN1, HSPE1, GPX3, LPAR1, H2AC25, GPI, FABP2, FLT4, EHD1, GPR132, NABP1
Column: CAS-9999-0-s005.pdf-5-DRAM2; CAS-117-3086-s004.pdf-5-DRAM2

Genes (40): ERAP2, FLII, PSME1, H2BC12, PEX11A, IARS1, GAPVD1, GRINA, GPR183, FUCA1, SGMS1, HUS1, MLLT10, TMEM97, H2AJ, GSK3B, NFYA, FASN, F2R, ECT2, NR1I2, IFIT2, GFPT2, GPR65, GRID2, GFUS, RPS6KA3, GCK, HR, NUDT21, CDO1, FOXC2, FUT8, ETFA, DSC1, PTPN11, HTRA1, LTBP1, DAZAP1, ECH1
Column: CAS-9999-0-s005.pdf-5-ECH1; CAS-117-3086-s004.pdf-5-ECH1

Genes (41): G0S2, OPTN, GPC1, GCLM, HIF1A, NOLC1, PEX14, IMPDH2, PPP2R1B, FUCA1, GADD45G, HEXIM1, SNX2, FXYD1, ENTPD5, MAP2K5, HMGA1, FDXR, FCGR2B, ITGB3, ESPL1, SCD, PDE4B, HES1, EPB41L2, IPO7, RNF31, GLA, HLA-F, GALE, HK2, HSD11B2, NAA11, IFITM3, SOCS1, GSTO1, MAPK9, FDX1, F3, IGFBP4, HCAR1
Column: CAS-9999-0-s005.pdf-5-ELOVL6; CAS-117-3086-s004.pdf-5-ELOVL6

Genes (36): SLC26A2, STAT2, GALNT1, NF2, STX12, FCER1G, GRHPR, GCDH, KIF2C, GOT2, IFI44L, PRKCB, IER2, HOPX, HNRNPD, GCLC, FLNC, HSPA4L, ICAM4, INPP5F, PAIP1, SAMD9L, PEX11A, PIK3CA, LDHA, FGD4, ETFDH, KLKB1, IL15RA, PRDX1, GYPA, HPRT1, HSPA2, GNG11, POLA2, MGMT
Column: CAS-9999-0-s005.pdf-6-ESYT1; CAS-117-3086-s004.pdf-6-ESYT1

Genes (40): GFPT1, ICOSLG, ISG20L2, PARN, GYPB, SLC38A2, HUWE1, FCN1, PRKAA1, ETS2, NOS1, LSM2, PEX11G, FSCN1, POLB, HTR7, HNRNPU, GNAO1, GYS1, IFNG, IL18BP, MIOS, GBP2, STX16, PRDX5, KIF4A, GPI, GPNMB, RPTOR, GNA15, GLUL, SELL, GEM, HSP90B1, PTEN, HR, LAMP2, STAT3, FGD6, IER3
Column: CAS-9999-0-s005.pdf-6-ETFB; CAS-117-3086-s004.pdf-6-ETFB

Genes (41): GPC1, IFNGR2, POP4, GNAI1, HBEGF, HSPA9, IFIT2, IFITM3, POLD4, RXRG, FYN, LRP1, KAZN, FSCN1, TNF, GYPC, MCM2, GPX4, FZD7, H1-0, STAT2, ABCC1, GRHPR, RAF1, IGFBP2, IL6, TMED2, IL1A, GLRX, SPCS3, FABP1, GPR65, IL5, HADHA, LIG1, ID2, MT1E, OAZ3, HEXA, PEX16, HUS1
Column: CAS-9999-0-s005.pdf-6-FZD4; CAS-117-3086-s004.pdf-6-FZD4

Genes (37): IRF4, IL18, RPS6KA1, HDAC9, RRP9, HSPB8, PEX7, MAD2L1, GNAI2, MBL2, IRAK1, KATNA1, HOOK3, HKDC1, JUNB, IL15, SERPINA6, POLR1C, MCM7, IDI1, GNPDA1, HOXB9, HADH, GUCY2D, PLA2G6, IL17RB, PARP2, HADHB, IKZF2, TMEM140, EPAS1, FBP1, STEAP4, NFIB, TSG101, KLF10, ID2
Column: CAS-9999-0-s005.pdf-6-GHITM; CAS-117-3086-s004.pdf-6-GHITM

Genes (40): IL6ST, HS3ST1, ISCU, TRAFD1, MRPL23, IRF5, NFKB1, H1-0, SDAD1, IFRD1, MCM2, PFKM, SIAH1, GOT1, STK39, HBD, IGFBP2, TYK2, MEP1A, INCENP, PCSK1N, HAO2, IL15RA, HTRA2, HIF1A, HRAS, FETUB, RPS6KA3, IL1A, KLF4, KIF11, GNAI3, POLR1D, KCNH2, IKZF4, HOXD11, KCND1, TSPAN8, IFI30, HILPDA
Column: CAS-9999-0-s005.pdf-7-GPAM; CAS-117-3086-s004.pdf-7-GPAM

Genes (40): TRIM14, TARP, ICAM1, HBQ1, RPTOR, HLA-A, IL18, MRPL9, KLHDC3, KIF15, IGFBP3, IL10, POLR1H, SLC23A2, MMP1, FMO1, ITSN1, ITGB4, HSD11B1, IDH1, KLK10, KCNE2, HCCS, PCSK4, NIPBL, HIF1A, HSPA5, GOT2, IFRD1, PARK7, IRF7, IMPA2, HGF, SEC11A, IGF1, USO1, IL1B, GNB2, MCM3, PHYH
Column: CAS-9999-0-s005.pdf-7-GPAT4; CAS-117-3086-s004.pdf-7-GPAT4

Genes (36): KIF13B, SHC1, KRT18, IL18R1, IGFBP3, PRDX5, KIF11, POLR2D, TRIM26, ISG15, MMP14, IL6ST, KIF23, IGFBP1, ICAM5, IL32, SLC2A1, MCM6, ITGA7, LPIN1, JAK1, IDH3B, VAMP7, HEBP1, ATF2, INSIG1, NR3C1, GPC4, NAP1L1, HMGCS1, MAOA, PGK2, GNGT2, IL1A, KCNQ2, HSPB1
Column: CAS-9999-0-s005.pdf-7-GPX3; CAS-117-3086-s004.pdf-7-GPX3

Genes (36): MMP15, MCM7, TRIM5, HMGCS2, NRP1, VPS45, GP1BA, IDH3G, IKZF1, ITGB2, KIF2C, HMBS, GPR87, IL7R, ITGB1, ACOT1, SLC27A2, POLR2E, PXMP2, ISG20, IKBKG, SKIC3, KRT19, KLF4, NCBP1, PGS1, TPD52, HMGB1, KIF15, JAK2, IL1R2, IER3, IGFBP3, IL1B, SMAD2, IL6
Column: CAS-9999-0-s005.pdf-7-GPX4; CAS-117-3086-s004.pdf-7-GPX4

Genes (36): IL6, SLC35B2, ISOC1, GART, VPS4B, INHBA, HTATIP2, MMP2, TXNIP, HPGD, TNFAIP3, TSC22D1, IFITM3, SLC1A4, GP9, KRT8, ALDH3A2, MELK, KIF1B, KLK8, GUSB, IL1R1, PHF7, KCNK5, NCBP2, ITGB4, IL33R, KIF4A, SQSTM1, LDHA, IL10RA, RBP1, IMMT, INPPL1, POLR2F, PDGFRB
Column: CAS-9999-0-s005.pdf-7-GRPEL1; CAS-117-3086-s004.pdf-7-GRPEL1

Genes (36): LDLR, ISCA1, IRF1, PDLIM5, KRT17, POLR2G, KLK8, MKI67, ITGA2, SLC30A5, IL1B, STK11, UBA7, GPD2, KIF20A, UAP1, HACL2, IFNB1, ITGB7, IL2RA, YIPF6, KIF20B, STAT2, MMP3, IL2RB, ITGB5, TLR4, PHKG2, INSIG1, LAD1, GCH1, MGAT1, HTRA2, RETSAT, KIF5B, GYS1
Column: CAS-9999-0-s005.pdf-7-HADH; CAS-117-3086-s004.pdf-7-HADH

Genes (37): RXRA, UBE2L6, IFNGR1, ISCU, KIF22, MLH1, POLR2H, UBE2I, FNDC5, IL36R, IL4R, PEX14, HLA-E, KMT2D, LDHB, ICAM4, INHA, TBK1, IRS2, GYS2, LRIG1, PIAS2, GCKR, IL2RB, KLF4, KMT5A, KCNH1, YKT6, MMP14, JAK2, SLC7A5, LGMN, IRS1, MMP7, ITGA5, ATF3, GRB2
Column: CAS-9999-0-s005.pdf-7-HIBCH; CAS-117-3086-s004.pdf-7-HIBCH

Genes (38): KCNH2, IGF2R, KLK10, GZMA, KNL1, KLRK1, SPCS1, IGSF3, MMS22L, ATM, LDHA, GCLC, KIF23, KRT1, IL6, ITGAV, MRPL23, HLA-G, NME1, PHF3, MAPT, SOD2, MMP8, HAX1, IL3RA, THEM4, LTA4H, IL2RG, ZW10, RXRG, USP18, ITGA10, LIF, POLR2I, POMC, UBE2J1, JAG1, IRS2
Column: CAS-9999-0-s005.pdf-7-HSPB8; CAS-117-3086-s004.pdf-7-HSPB8

Genes (7): CP, CTSB, PDLIM3, MAP2K3, HRG, YIF1A, PTPRM
Column: CAS-9999-0-s005.pdf-11-SPATA6; CAS-117-3086-s004.pdf-11-SPATA6

Genes (7): MAP3K8, YWHAZ, ARF6, RASA2, PLCL1, POR, HSD11B1
Column: CAS-9999-0-s005.pdf-11-STAM2; CAS-117-3086-s004.pdf-11-STAM2

Genes (7): POLE3, CYB5R1, HSD17B2, ZBTB17, MARCKS, RBPMS, GDF15
Column: CAS-9999-0-s005.pdf-11-STRBP; CAS-117-3086-s004.pdf-11-STRBP

Genes (6): ELOVL5, POLG2, RGS4, ID2, ABHD12, MCL1
Column: CAS-9999-0-s005.pdf-11-SYCP1; CAS-117-3086-s004.pdf-11-SYCP1

Genes (6): RXRA, MYC, KDM3B, PPIF, NR1D1, IGFBP1
Column: CAS-9999-0-s005.pdf-11-TEKT2; CAS-117-3086-s004.pdf-11-TEKT2

Genes (6): NR1D2, PPP1R2, NAMPT, RNF113A, SCAF8, IGFBP4
Column: CAS-9999-0-s005.pdf-11-THEG; CAS-117-3086-s004.pdf-11-THEG

Genes (6): AHCY, IL1R1, SCHIP1, TBK1, PPT1, NFAT5
Column: CAS-9999-0-s005.pdf-11-TKTL1; CAS-117-3086-s004.pdf-11-TKTL1

Genes (5): SERPINE1, NFKB1, IDH2, PRPF3, ITIH4
Column: CAS-9999-0-s005.pdf-11-TNP1; CAS-117-3086-s004.pdf-11-TNP1

Genes (6): PRKAA2, RET, SMAD3, AQP8, NR4A1, LEAP2
Column: CAS-9999-0-s005.pdf-13-TTK; CAS-117-3086-s004.pdf-13-TTK

Genes (6): OLR1, PRDX1, RPN1, MAN1A1, PEX10, SPOP
Column: CAS-9999-0-s005.pdf-13-VDAC3; CAS-117-3086-s004.pdf-13-VDAC3

Genes (6): AGPAT3, RRAD, MAOA, AR, PANX1, SRI
Column: CAS-9999-0-s005.pdf-13-YBX2; CAS-117-3086-s004.pdf-13-YBX2

Genes (5): PER1, MCCC2, TENT4A, NUPR1, GPAT4
Column: CAS-9999-0-s005.pdf-13-ZNRF4; CAS-117-3086-s004.pdf-13-ZNRF4

Genes (5): MPP2, SIGMAR1, USP35, BRPF1, TFPI
Column: CAS-9999-0-s005.pdf-15-PFKFB3; CAS-117-3086-s004.pdf-15-PFKFB3

Genes (5): TGFBR3, SLC6A12, MTHFD1, INTS2, PARP1
Column: CAS-9999-0-s005.pdf-15-PHLDA2; CAS-117-3086-s004.pdf-15-PHLDA2

Genes (5): NDRG2, SLC6A8, TJP1, PARP2, MMD
Column: CAS-9999-0-s005.pdf-15-PLAU; CAS-117-3086-s004.pdf-15-PLAU

Genes (5): SQSTM1, TTPA, PARP6, VLDLR, NMT1
Column: CAS-9999-0-s005.pdf-15-PLK2; CAS-117-3086-s004.pdf-15-PLK2

Genes (5): PARP8, GRIA3, NPC1, WDR37, STARD3
Column: CAS-9999-0-s005.pdf-15-PLPP3; CAS-117-3086-s004.pdf-15-PLPP3

Genes (5): NQO1, PARP9, YTHDC1, SELENOI, STIP1
Column: CAS-9999-0-s005.pdf-15-PMEPA1; CAS-117-3086-s004.pdf-15-PMEPA1

Paper: PMC13394060
